Paper: PMC12705387
Source: Rummagene, which extracts columns of genes from supplementary tables. Genes are given as human symbols even where the study used another organism, and not in the table's order.

Column: fendo-16-1688220.nxml-Table_1-Gene_Name
Genes (5): ELANE, GAPDH, IL6, MMP13, TLR4
